Paper: PMC13753672 (part 30 of 61)
Source: Rummagene, which extracts columns of genes from supplementary tables. Genes are given as human symbols even where the study used another organism, and not in the table's order.

Column: PTR-40-6154-s001.xlsx-Sheet1-Unnamed_75
Genes (1354): UBE2C, S100A4, SOCS2, ZCCHC24, ID4, PCOLCE, CSGALNACT1, MMAB, GBP7, PWWP3B, CCN2, ITIH4, TENT5B, CCL5, HIGD1A, COQ8A, SELENOP, COL8A1, AOC1, RAB13, ZFPM2, NUCB2, CASP12, FOXRED2, TIMP1, CDH17, IGSF9, H2BC9, LFNG, LBH, AMOTL2, GGT6, DZANK1, ITPKB, TREM2, SYN3, EGLN1, SGPP1, CRIP1, ARMCX4, TGFB2, MECOM, PDE8B, EPAS1, GNG11, ABHD18, PRRG1, GNG2, PIK3IP1, CD33, CTSH, H2BC4, MAP2K6, ANKRD35, H2BC8, S1PR3, HP, MAB21L1, OGT, PLAU, LTBP2, CDON, COL17A1, ZFP36L1, COL1A1, HACD4, NIBAN1, SFRP2, ADAMTS15, LPAR4, ENOX1, MAF, FAM229B, SPACA6, LGALS4, CERS4, UPK3B, FAR1, GPR17, ACTA2, DGKI, EBF1, EPOR, MEGF6, CFB, COL28A1, HSD17B14, ERRFI1, STAP2, ADAMTS4, PGGHG, GALE, MSRB3, PKDCC, WDR6, MUC2, HIVEP3, H2AC6, TSPAN2, THPO, ARHGAP26, C3, BCL9L, MAP4K3, PLPP1, NOG, DTX3L, KDELR3, PRC1, GFRA2, RGS2, COL20A1, GPR88, BAALC, DAG1, CFP, PDP1, PPP3CA, ABCB11, LIPG, A4GALT, OSCP1, PLCD1, SPARCL1, BST1, CCDC80, CCDC17, PORCN, INPP5D, TNFSF12, SCUBE3, APLN, RGN, SUSD1, TMEM123, LRCH2, PLEKHA2, ADGRG6, PTCH1, TGM2, KIRREL3, ACAT1, SPIB, SERPINB2, TBXA2R, PEAR1, FAM13C, TGFB3, MFAP5, TXNIP, CHST12, ISM1, CCDC152, ACVRL1, LURAP1L, MSMO1, CMPK2, ADAMTS16, MMP9, LIFR, ACSS2, PXMP4, KIF23, DYNC2LI1, MYL4, HOXD8, SLFN5, ZBTB4, HMGCS1, ABI3BP, FBLN1, EHD2, PDGFRA, KIZ, DCHS2, TNFAIP3, PTCH2, SPON2, FAM43A, PRUNE2, GNA14, KLF2, TRERF1, PPP2R3A, HOXA3, EPB41L4A, FAM227A, ANKRD37, OAZ3, PCDHGA2, SOCS3, TDRKH, ZBTB16, LMOD1, CPED1, SOX9, ADAMTS14, PLAC8, ADAMTS9, LCTL, C4B, MAP3K14, HES6, COL12A1, KIF14, SP100, SCN2A, TNIP1, MGP, MEDAG, LIMA1, OSR1, TBX6, SEPTIN6, SUSD2, CSRP1, SNCG, EID1, KLHL33, CDKN1B, SUGCT, FAM114A1, NUSAP1, NMI, SAP25, CCDC148, ADCY1, ATL1, DYSF, CACNB2, FAM161A, COL16A1, ZMAT1, NOL4L, RERG, SULF2, NFIB, CEACAM1, ACSL3, KCNK3, SLC2A13, GPHA2, KRT15, ADD2, FOS, DCXR, DLK1, PCCB, IL1RN, F8, SLC66A3, SARDH, KLF12, LRRC55, PCDH19, TNMD, HDGFL3, FAS, KRT83, HYLS1, HYI, CXCL16, ENPP3, GPER1, MAGI3, PCDH7, AP3S1, SQLE, ITIH2, ME3, CSAD, TLR2, ANGPT1, CPQ, ASS1, ISG20, ABCC3, GNAI2, SPATA9, NPPB, NR2F2, CPEB3, H3C14, S100G, KRT19, ITGB3, DNAAF3, GPRIN3, C1QTNF5, APOH, NFATC4, KCTD9, PRND, GLT8D2, FAM107A, SESN3, EFCAB3, IDS, APOL6, FHOD3, CAMK1D, SERPINB8, BMF, FZD1, ANKRD55, H1-4, MAN2A1, ANXA2, MACROD1, LRRC75B, USP18, CUBN, SLC39A13, NOTCH1, CHPT1, KCTD14, APLP2, CCL20, ZBP1, IFITM1, RNASE10, SLC16A4, IL1R1, CALCRL, LANCL2, PRR22, KRT7, IL6ST, XBP1, CAST, YPEL4, RECK, HAS2, SEMA4G, SPATA33, ARHGAP18, GPC4, IL6, BMAL1, UGCG, C8G, CALHM5, SYT13, AIPL1, SYNPO2, CARNS1, PRRT2, ADAMTSL2, TAF9B, NFKB1, LMO4, LZTS1, SAMD5, ABCA9, NOX4, DUSP8, MTURN, ADAM12, CDO1, NPAS4, RHOJ, GJC2, KLF6, SYCP1, MXRA8, SCARA5, LAMB3, NTRK3, PRICKLE2, KIF5A, ADAMTS1, WDPCP, CACNA1G, ATP2A3, KAT2B, MYADM, GGN, RNF150, CACNA1A, GALNT18, IL34, TNFSF13, ANGPT4, RSU1, MVK, MYLIP, UBA7, IGF1, CX3CL1, DCLK1, PRKAG3, MLLT3, SSBP2, LIMS2, CDH11, PITPNM3, LMNA, NUAK1, NUAK2, GPR146, TSPAN32, CROCC2, CYP11B1, SLC1A3, CORO2B, IGF2, NRBP2, LRRC17, CXCL12, TMEM175, CCN1, PLCB4, ADAM33, GREM1, ADAMTS2, PHF19, ACTG2, PNRC2, VCAN, JARID2, KANTR, GRPR, FAM124A, ACADSB, PDE3B, ADGRG1, LDB3, ASPA, PSD3, SLIT3, NANOG, NR2F6, HSD11B1, APOD, MYL6, GNG12, TMEM44, CEP112, LYPLAL1, ACTA1, GGT7, SEMA3B, PARP9, FAT4, COL6A1, AMOT, AQP1, TMSB4X, ANXA1, MYLK, SORCS1, LRRIQ3, NGLY1, LGALS2, PRSS23, CMC4, MX2, GJB5, RAB3IL1, SORBS2, VGLL4, MEIS2, SSPN, FMOD, SDC2, VILL, ARAP3, EPHB6, GYS1, BNIP3, GANC, ADAM23, ZBED3, ARHGEF15, ANXA8, ATP11C, BCO2, TMEM255A, SH3TC2, COL3A1, NCALD, CRYL1, TMCC3, ROR1, TUBA1A, VAMP2, HEXIM2, HTRA3, GPR85, VCAM1, ACP3, PCDHGB4, PCYT1B, NOD1, IZUMO4, PLEKHA4, FHIP1A, SSBP3, HID1, OLFML3, TNFRSF14, S1PR1, WDR72, ANKRD13D, LSP1, LPP, S100A10, WNT10B, PDK1, RAP2A, THBS3, FDPS, G2E3, PTN, PFKP, MMP28, PAPOLB, ARAP1, STAT1, GREM2, SOX5, CD34, WNT4, CHST3, PARP14, EGR2, MXD4, FAM135B, FN1, RDH5, ORM1, ACVR1, TPM1, HEMK2, PPL, GPC6, STON2, ADAMTS12, AP1S2, TLR3, ESYT2, VGLL3, PDGFRL, CD109, PDGFB, GBP6, PEG10, PHPT1, ENPP2, GIPC3, GXYLT2, PLEKHG4, PILRA, RND3, WNT5A, PLEKHA6, MN1, CCL17, OGN, NPNT, FBLN2, ULK2, DLC1, BIRC3, CASP4, ASAH2, PHACTR1, KLF8, SPATS1, CD82, OPN1SW, COMMD10, TSPO, LLGL2, MTSS1, TGFB1I1, TMEM263, ADAMTS10, H3-3B, ZMYND15, FST, PGBD1, SNX32, OXCT1, GRB14, FBN1, TM7SF2, FNDC3B, PRRX1, PIF1, RIN3, UBD, FCRLB, CYGB, MUC1, PTPRCAP, H2BC6, RAB6B, RAB3D, FOXS1, LNX1, AK5, EPHB3, COL11A1, PKNOX2, XPNPEP2, TNFRSF18, SFMBT2, FER, CLVS1, KAZALD1, AP3M2, BLOC1S1, TSTD1, PKIA, LMO7, LGALS9, LY6D, POSTN, RNF144A, IP6K3, ZC2HC1A, ACADM, CAVIN3, SPRY1, MAGED2, HOXA2, TMEM204, NHS, MBNL2, TPM4, PFKL, CCL11, SELENOW, TSPYL4, PKP1, SCP2, HGF, NHSL1, CDKN3, KCTD7, SOD3, DENND2D, TGFBR3L, H2BC13, CAVIN2, TLN2, PIANP, GAL3ST2, SH3KBP1, MVD, NOTCH3, FAM20A, ACTN3, DSTN, SGCD, DRAM1, AFAP1L2, TSC22D3, SLC16A3, SLC24A5, RTL5, PLEKHG2, NOXO1, SNAI2, ASPM, RGS8, TCEA3, GLIPR1, ARHGEF28, NLRP2, GBGT1, MAML2, HIC1, TMEM191C, TRIL, IFT81, PALLD, S100A1, WNT6, AP3B2, CFAP36, PROB1, LOXL2, RDH10, MOB3A, SEC16B, PTX3, PLA1A, NCKAP5, HOXD3, GPR173, GAB3, STRA6, TRPV1, GSTM2, GALNT9, ALPK1, CAPN6, PDCD4, CCSER2, GLP2R, CXCL17, MEIS1, RHOV, CLDN2, COL6A2, ANXA6, ETV1, MKI67, RBP1, CYB561, PTK2B, RORC, CACNA1C, CAPS2, DLX1, CCDC184, VDR, BDNF, GPR39, COL6A5, FNDC1, LAMA4, RIPPLY1, NARF, SPARC, MICAL1, NEGR1, SGCE, TFAP2A, RGS4, SPATA24, IDI1, FAM8A1, NREP, GSTT1, SMARCA1, GULP1, TRIQK, ATP7B, GLS, PAX8, ITGA2B, PCDH18, NFIA, ITM2B, IL18, TNFAIP6, LBP, SCRN1, UBE2L6, PI15, CPEB1, FNDC7, UNC13C, GBP4, RBM20, RFTN2, CXCL10, IRAG1, TBX2, DIRAS2, CTNND1, TSLP, ASPN, HYKK, PCDHGA4, OLFML2B, CDH13, MT-ATP8, CEBPD, PDLIM5, AOC3, PNRC1, FSTL1, CSRP2, LGI4, RNF144B, PARVA, PI16, ANG, PYROXD2, PBX1, CREB3L1, SPATA6, COL5A3, COPZ2, ABLIM1, H4C11, BICDL1, COL4A5, RCN1, BNC1, AACS, EEIG2, CD248, UBTD2, DPEP2, TMEM14A, GBP3, TUBB2A, ANKRD1, SLC2A10, TRPS1, ZAN, MAN2B2, SPRR1A, ARHGAP20, TAGLN, SMIM40, SMIM19, ARRDC4, ADAM11, PIPOX, TBC1D8B, HSPB2, LXN, ABHD14B, LAMA5, CCNG2, EVI5L, EFHC1, GATA3, CDC42EP3, TRAF3IP3, NAALAD2, ELOVL6, STXBP3, FZD2, ABCG2, PLAC1, FAM169A, KATNAL2, XRRA1, RNASE4, RIN2, PARP16, FMN1, KLK14, PLSCR2, SH3D19, TLR1, SH2D3C, HACL1, RGS11, PLOD2, FGFR2, ISLR, CCDC122, NPR3, SIX5, ADAMTS6, RTP4, DISP2, CALU, AHDC1, MRGPRF, MINDY2, SH3RF2, CCDC34, APC2, RAB11FIP2, GJA5, WFDC12, GDPD2, CNGB1, TCF7L1, MX1, IQANK1, TCTA, ALDH6A1, HSPG2, COL27A1, CBLN3, EFNB1, ILK, NSDHL, SNED1, COLQ, GPR35, DCN, PROS1, CLDN9, CRISPLD2, LRRC56, HSD17B7, RAB40B, DEPP1, COL5A1, RAB30, FERMT2, BNC2, SLC8A1, CCDC39, ARHGAP33, FOXO6, GP1BB, STX11, STARD4, BBC3, HDAC11, AKNAD1, GAS1, ANK3, ADM, HRCT1, ECSCR, AGBL3, FGF23, TUSC1, ZHX1, HMGN3, CCDC74A, FADS3, DBT, CCDC194, NPY1R, MGST3, EPM2A, FILIP1L, PLAT, STX1B, PDZK1IP1, CCDC28B, CAPN5, VCL, DUSP23, GARIN1B, STAT2, RASL11B, KLHL38, LPCAT2, CLN3, NYNRIN, NFIX, PCDHGA6, CXXC4, PROKR1, PRR11, GRIA1, TMEM184A, SH3BGRL, SFXN3, NHSL2, AGER, KYAT3, ZNF414, GNAO1, NEXN, SERINC4, PCDHGB6, PIEZO2, FKBP1B, ITGA1, BCL11B, TSPAN17, COL18A1, RBP2, SAT2, MCF2L, RTL1, RGS5, FABP5, S100A13, TRABD2B, CC2D2A, CCN4, PLPP3, OAS2, TMEM218, ABRACL, RUNX1T1, ANO1, RADIL, CNGA2, PDE1C, CYP39A1, AHR, JAM2, PREX2, LAMB2, EML1, MSRA, XAF1, MAGT1, BICC1, CENPE, APOBEC1, SVIL, INHA, TAP1, RCN3, OMD, PAPPA, PLXNA4, KLHDC8B, ELL2, ITGBL1, MOSPD2, PID1, SHROOM3, EMC9, PRELID2, PRELP, SLC17A9, CELF5, LCN2, LOX, RBMS3, COL2A1, ABCA1, ADGRE5, COL1A2, H3C4, CP, PRR33, TEX26, SH3RF3, RIGI, CTXN1, TCF4, FBLN5, RTN4RL2, EDNRA, ALDH4A1, LGALSL, RASSF4, THBS1, EPHA4, P4HA2, DGKA, PKP2, SPTBN1, PAXX, FRAS1, FCHO2, MID2, PTPN13, PLTP, PMVK, PHYHIPL, CENPF, CD38, CASP14, HMMR, CYB5R3, DEPDC1, THY1, MCAM, MASP1, AFF3, INPP1, IRF7, CTSO, GLIPR2, SLC25A24, ANPEP, SHANK1, CLU, ZFHX4, SUSD6, APP, FAM162A, SYNM, H1-3, SH3BP5, RAB36, CAV2, GPC3, THSD7A, NCAM1, MAP2, ACOT11, ATP10A, H2AC11, ATP6V0A4, PLEKHH2, SLC9A9, COL6A3, ZBTB8A, MTCP1, RAB27B, NDRG1, NDRG4, PLSCR4, GLRX, EGLN3, IFITM3, CAV1, PCDHGA8, MORN2, NFATC2, CCNB2, FXYD1, TAGLN2, KCNN3, CASK, SETBP1, SYNC, RASGRP3, LGALS3BP, GDPD3, NAB2, H1-0, SCN7A, ARMC2, PSD4, NPAS3, FBXO31, S100A11, PSMB9, TNC, ITGA11, RNASEL, CLCN6, VEPH1, STARD10, RRAS, SLC5A9, IL1RAP, HOXD4, BBS1, PRSS22, PHYHD1, SLC46A3, TBX15, FUNDC1, EGR1, WT1, PPP1R1B, TGFBI, ARNT2, DTNA, ECE2, HSF2BP, CLEC2D, IFI44, EFNA5, EDN1, ARSJ, BNIP3L, SIK1, CDKL2, ADGRA2, ABCD1, STEAP4, IFI27, TCP11L2, YDJC, HMGCR, LRP2BP, IRF9, TRPV2, RGL1, ATP2B4, ZYX, RNF213, CPEB2, NFKBIE, PPM1K, ATP6V1G2, FLT3LG, PLD1, MBLAC2, MAP1B, PAPSS2, TZMP1, INHBA, HECTD2, EBF3, HTRA4, KLHL28, LYSMD3, ARHGAP31, CALML4, METTL27, SERTAD4, LDHA, TG, FHL1, NEK8, TNR, TSGA10, AJM1, TM6SF1, GAS2L3, MERTK, ADGRD1, DPT, LCA5L, DHRS9, VEGFD, PLAG1, GPR162, KLHDC8A, AKAP13, GEM, PLCB1, GAS7, TLR6, COL5A2, PPP1R3C, CELF2, LSS, MAPT, ADHFE1, YY2, FAM110B, GBP2, CYP46A1, MTSS2, CHN2, SEMA3A, B3GNT9, FZD5, CLIP4, IGLON5, ATP1B2, PDE4B, PMP22, MFAP4, JAK3, MCCC2, KDM7A, TMEM45A, DDO, CCNA2, CARD10, TNNI3, GAS2, GFRA1, GAS6, VIM, GNB4, CCDC8, MARCKS, TLE2, GHR, VWA5A, ISG15, CDC42EP5, SEMA3C, ACTG1, AKAP12, ESR2, NR1D1, IL16, ALOX5AP, CLDN19, PGK1, ADAMTSL4, CAPNS2, AGT, SERPING1, RASL12, USP2, OSR2, NICN1, TIPE1, NOL3, PSMB8, GPR176, ARHGAP29, ORM2, PARP12, BGN, CD46, CDHR1, EPB41L2, CNN2, SLC25A23, CREB3L2, BAHCC1, TCTN2, SLAMF8, SEMA6A, SEC23A, TRPM6, ZDHHC9, IFITM2, PRSS27, CFAP46, LRRC4C, SLC35G2, SLC12A2, KRT13, COL4A6, SEMA3F, IGFBP6, SVEP1, VEGFC, CCDC89, SORBS3, PRCD, GGTA1, ITGB4, IKZF2, RBM3, COMP, MSRB2, CHD9, ARHGAP19, IFIT3, CLMP, HELZ2, EPB41L4B, FHL2, H3C2, PAK3, TUBB2B, TET2, MRAS, CREB5, SCN10A, PTMS, THRA, TST, H4C14, ADAMTS5, SMOC2, JAG1, GALNT15, CISH, ARL1, SH3PXD2A, KALRN, XKRX, H1-2, P4HA3, ABCA4, MAPK8IP1, CHRD, ANKRD44, FXYD3, SAMD9L, PAPPA2, TLCD3B, FLRT2, IRS1, HERC3, ARHGEF9, AKAP7, DNM3, TPI1, DPYSL3, FKBP14, S100A16, DOCK1, DDX60, SSC5D, P4HA1, DHX58, MYL9

Column: PTR-40-6154-s001.xlsx-Sheet1-Unnamed_76
Genes (932): SERPINF2, GNPDA1, CD93, SAYSD1, PARS2, FGF21, ATP1B3, CTSZ, PDE2A, ALKBH2, BATF3, NTMT1, PPARG, NIP7, SLCO4A1, HMOX1, UPK1A, GSTO2, MRPS18B, GRPEL1, GAREM2, GALC, NOL10, HAVCR2, RPA2, IGSF9B, ZNRD2, ABITRAM, CHEK1, RCC1, NXPE3, UTP18, AARS2, AMHR2, SLC11A1, ABI3, DGAT2, PSMB3, PTPN22, LAMP1, MMD, NOP2, PLK3, TIMM10, RNMT, OTUD3, UFSP1, ASGR1, PRSS36, SLC40A1, FEN1, PSMG3, CCDC124, LRRC8D, COX5A, PUS7L, DNAJA4, SLC35H1, SRXN1, STRBP, CDH24, ZMYND12, PWP2, SLC26A6, CFAP184, HMGXB3, ORC1, NKAIN1, PLAUR, AKAP6, GPC1, SNX30, CYP26B1, ARHGAP44, POLR1E, MCM8, PRICKLE4, FAM220A, PARVB, TARBP1, NOL6, PSMA5, PNO1, POR, LRPPRC, GBE1, RBM19, CCDC86, ADRM1, SIRAL1, ABHD6, NUDT15, RPUSD3, TOMM5, GSDME, FCSK, RDM1, MPV17L, PACC1, MED22, CFAP161, LRRC14B, TRMT2A, CLN5, DHX29, HYOU1, HARBI1, DNAAF2, TTN, ZIK1, H4C8, RAD51C, NOP16, CHEK2, TLCD2, SGSM3, INTS11, FAM171B, PLIN2, AVPI1, NR1D1, GSTA2, ELFN1, FGFR1, PIK3R5, ST6GALNAC4, RHOBTB2, LEPR, MSANTD3, FTSJ3, AMDHD2, DPP7, CYP2U1, P2RY2, RIDA, IQCK, SSTR5, SLC3A2, PRMT6, TDRP, PMM1, GPRIN2, AFG2B, COPRS, ZSCAN18, CNBD2, SLC25A5, GGA2, ATP8B4, E2F6, ZDHHC14, MTRR, ESD, TBR1, SELP, C1QBP, NOP56, DTL, EPPK1, AHSA1, ZC3H8, LPIN2, CD300A, NR1D2, LMNB2, CREG1, GCLM, MFSD2A, QRSL1, DNAJA1, BTNL9, PCDHA9, MFSD1, FAM186A, FKBP4, IL36G, PFAS, NDUFB1, VWF, SEMA3G, DPH2, ELOVL4, UTP23, CSRNP2, DNASE2, DPH1, SLC12A9, RNASE1, RRN3, EFNA1, MRPL22, TXN2, PPIP5K1, ENTPD5, MAK16, WDR18, ALG3, DGCR8, ETS2, MREG, GSTA1, L3MBTL2, MPHOSPH10, AKIRIN1, UTP4, SF3B4, SLC38A7, SLC46A1, ATP6V0B, KANSL2, RDH13, ORAI1, DDI2, TMEM267, DUSP28, HOMER3, SLC52A2, PADI2, NELFCD, UGT1A8, ATG14, MRPL45, FSD1, CALR3, FRAT2, ADGRA3, GDNF, RFC3, SETD6, BLOC1S2, PTTG1IP, SMIM26, TRUB2, RAB5IF, CLCN5, FASTKD4, CFAP298, ETHE1, GEMIN5, SLC16A13, ANGPTL6, DCTPP1, MRPL12, CCNE1, MICU1, ALG8, TREML4, NYX, HACD3, TXNL4A, STX1A, OXTR, COMTD1, GIPC2, TNFRSF21, VPS26A, CMYA5, SMYD4, DNMT3L, LRRC8B, SLC39A6, CTSB, IDE, PSMC5, SLC15A4, SLC25A33, MTFR1L, CSF1R, BYSL, PPAN, GCLC, LAYN, IL4R, AMPD1, NEK10, SLC10A3, TEX2, EXD1, SLC66A1, PSMB5, RRAGA, NR2C2AP, MLX, ATP8A2, NOC2L, ATP10D, DCTD, CTNS, BOLA1, OGDH, OSER1, MLLT6, CELSR1, GNL3, HTATIP2, RAN, ZSWIM7, TGM3, SNX11, SLC19A1, RRP12, INIP, TMEM179, CMSS1, ZBTB40, SINHCAF, TMEM81, RAMP3, SLC6A9, SERP2, RMP64, MMP13, CHRNB2, DAGLB, RFLNB, RIOK2, BPGM, GRTP1, VGF, FTL, CERS3, PPM1G, CCDC51, TAF12, RPP14, PRRG4, FZD3, ZMYND19, DEPDC7, NPC1, EPB41, ETV5, DCUN1D4, LSMEM1, TOM1, SLC7A11, ZDHHC18, PIGW, CCDC170, PVR, LY96, ATF3, RPS19BP1, VAC14, ORAI2, RIBC1, BAZ1A, NAGPA, ZFP69, HEXB, SLC16A11, CLN8, CHPF2, CD68, CCDC107, ABHD3, VPS33A, SMG5, IPMK, DHRS3, AUNIP, TUBD1, MAST1, TMEM132A, ATP6V1C1, NME1, CYP1A1, UMPS, VPS37B, CCR1, RAP1GAP, SLC25A19, RNF128, SERPINE1, POLR2H, PTGS2, NDC1, SLC16A10, RNF157, H3C15, GSR, HLF, CSRNP1, PPCS, NDUFAF4, E2F1, TEX14, KCTD13, TMEM116, PABPC1L, SLC16A5, PHF21B, EXOG, TSR1, CSTB, ARIH2, NAA25, GEMIN4, RENBP, FASTKD2, CRCP, PLA2G4A, MEGF10, MFSD6, NEURL3, JAGN1, GFER, GPANK1, GSTA5, DCUN1D2, ZBTB2, ALS2, SLC35E4, CTSA, TNS4, TDRD6, TUBA4A, ERCC8, DNAAF5, NASP, KLHL11, SLC8B1, PSMD2, CDT1, MCM5, PGD, HMGA1, DDIT4, BEND6, CCDC137, ODC1, MCM10, IL12RB1, CFAP74, OBSCN, ARPC5L, TMPPE, NOMO1, ABCB6, POLR3E, HAL, MYH11, CYBRD1, TRMT6, ORMDL1, IFRD2, HMGA2, TMEM91, ARHGAP22, BAG1, UBAP1, ABCC4, SCO2, SRGAP1, RITA1, GPN2, GPAT3, RRP9, CCDC92, EFCAB5, CIB1, DLGAP1, VPS11, TALDO1, KLF5, KNOP1, OLFM1, E2F2, CTSD, BRME1, POLR1B, CADM4, ITGB7, POLR1A, EXOSC4, MYDGF, SLC1A4, TWNK, CRY1, SLC17A5, AMPD3, H4C1, KAT14, ATP6V0A2, ADPRM, SLC35B1, TXN, PPAT, RHO, PSMD7, RBM38, PARD6B, TUT1, GRWD1, ARV1, ABCF2, NQO1, NOL8, FLCN, GEMIN6, OSGIN1, PLEKHG6, LIMK1, PRDX6, IL1A, ADORA2B, CDC6, MFSD11, IER3, FOSL1, UPP1, RIOX2, SLC48A1, PITHD1, PARL, TCF23, AAR2, SLC35D1, POPDC2, SLC19A2, DNAJC2, GSTA4, PRR7, ALPI, TMEM154, MDN1, GSTA3, RBKS, RCC1L, TLE1, KLC2, MRM2, LRP8, CD63, MRPL34, EARS2, PIR, SLC15A3, NLRP3, LGALS8, EAF1, PRTG, FAM50A, GPATCH3, TMEM202, SLC25A37, ABHD4, GRHL2, RECQL4, NECTIN1, PTRH1, HGH1, LYSET, NHP2, SLC39A4, PSMD4, ACSBG1, NOP10, TEDC2, RAB11FIP1, CLCN7, FASTKD3, DNAH10, SDCBP2, EID3, PHLDA1, HAUS4, SURF6, CHCHD4, SLC35F1, UBLCP1, GET3, ITGA7, LRRC24, TAGAP, HDHD5, GSS, HOOK2, UAP1L1, CYSTM1, CIAPIN1, RRS1, NEU1, GLA, CHAF1B, CCDC85B, LAPTM4B, HEATR1, CDCA7, RPP40, CRYBG3, TRMT44, TSKU, GDPGP1, POP5, DERPC, MLH3, RTN4IP1, LGR6, XDH, NUP93, TRIM36, ATP6V1H, TYMP, NUDT6, MOAP1, JADE3, IL33R, BBLN, SLC20A2, TRIM17, NKIRAS1, GCH1, SLC61A1, MMP3, HHIPL2, CD300LB, TECTA, PIM1, USP39, SAXO4, TAF1C, HSPA1A, RHEBL1, EME2, ITGB2, SMOX, DDX31, NDUFAF6, INSL6, ZBTB39, HSPA4L, GSTO1, ARL4C, HSPBAP1, ALDH3A1, DBR1, AMIGO1, SPTBN4, SLC35E3, PRKAR1B, COA7, PRXL2A, IER5, DHX37, PTGS1, NOLC1, SUMF1, OPN3, IRS2, SERPINI1, FUCA2, TXNDC2, MYBBP1A, URB1, MMP10, TBL3, MRM3, KPNA1, EIF2B3, MCM3, SOAT2, VWA1, LMTK2, MON1A, GGCT, GALNT7, TBC1D2, TBCEL, AFG2A, EIF4EBP1, ZFAND2A, YARS2, THEM6, UROD, ERN1, GLYAT, PHOSPHO1, DUSP1, CLBA1, EXOSC2, MTTP, CBR3, CGAS, NPLOC4, TXNRD1, CYCS, PSMC2, YRDC, ALAS1, PLCB2, GABARAPL1, DNA2, SDHAF1, DRC9, HSP90AA1, ANKMY1, ALG1, TRIM37, PHOSPHO2, LIG4, GRHL1, CDPF1, KLHL21, PCNA, ITPRIPL2, UQCR10, TTLL7, SHKBP1, RNF183, GINS3, BAMBI, ATP13A4, HSD3B7, PSMA1, VMA12, CIAO3, ALOXE3, MSH6, BLVRB, EXO1, MYL11, FHDC1, SH3BP2, MYRFL, UBE2T, PRDM9, LIX1, DOT1L, YPEL5, TENT5C, CDKL3, ABCC1, NCKIPSD, KTI12, MOCOS, GRPEL2, SLC6A8, BCL2L15, SERAC1, PSMD11, BAX, ERO1B, PRPF4, MFAP3L, DEDD2, ATP6V1D, SUMF2, DUSP9, LIF, CEBPB, PRKRIP1, SEPHS2, CTDP1, SLC20A1, MSMP, EVPL, GML, SGPL1, ANKRD9, PHF5A, BDKRB2, WDR12, EPHA2, PLET1, PUS1, FAM174C, DNAI7, PROCR, CD53, TMEM238, UTP20, PCTP, MCOLN1, NOL9, RND1, PCOLCE2, PARVG, SLC39A11, SPRING1, PINX1, ATP23, PSMD12, FGFBP1, POGK, HSPH1, THOP1, NFATC2IP, RAB20, CAGE1, MED18, KDSR, GSTT2, IFRD1, B3GALNT2, NCBP1, CISD1, SAT1, WIPI2, NXT1, ITPA, SMAD7, HPDL, USP31, RANGAP1, ZFPM1, PTGES2, PDZK1, SBK1, SHMT1, OGG1, CCL25, FITM2, SAP30, ZFHX2, RHBDD1, SEPTIN1, GLMP, BPNT1, PEX11A, CDK2AP2, SGF29, TRMT61A, CTSW, SPAG4, PSMD5, RPA1, CEP76, ATP6V1F, ZXDA, IFI30, TMEM38B, MED28, SQSTM1, WFDC3, CMTR2, ANGEL1, AARSD1, TYRO3, ACOT13, SMG8, MCM2, BTBD10, PLEKHH1, SPOCK2, TAF6L, NRCAM, MPI, MRGPRE, ZNF697, PPP1R15A, MRPL16, ABCC2, CCDC117, PPA1, LAMC2, TOR2A, NABP1, DUSP4, DOHH, MCTS2, REEP6, JTB, SLC5A6, UNG, NLRC3, THBD, HSPE1, VWA3A, GDPD1, CTSL, SLC37A2, GLUL, COQ10B, RAB43, FAM180A, HELQ, DNAJC12, EIF1AD, WFS1, DNHD1, RELT, DDX21, LETM1, PRDX1, METTL13, PLEKHO1, EFCAB6, DUSP2, KLK6, PSMC4, UCK1, DUSP3, PLB1, GALNT11, EEF1AKMT4, GPRC5A, HSCB, FNIP2, CNGA3, MCRIP2, CBR1, DNPH1, PAFAH2, ZBTB21, CREB3L4, CCNJ, NIF3L1, SLC4A8, LYRM9, CHAF1A, MAFG, DYRK3, BANP, SLC22A23, OIT3, DDX18, NLE1, HSPA4, MRTO4, PCGF6, AEN, TNFRSF12A, PHB1, LYRM1, GPR137B, BEND3, SLC1A2, SMCR8, WDR75, SPNS1, HSDL1
